Paper: PMC3277461
Source: Rummagene, which extracts columns of genes from supplementary tables. Genes are given as human symbols even where the study used another organism, and not in the table's order.

Column: 1471-2407-12-26.nxml--Gene
Caption: extracted using the RNAspin Mini Kit (GE Healthcare, Waukesha, WI, USA). For cDNA synthesis, **1**  Sequence of primers usedMMP-2MMP-9MMP-14TIMP-1TIMP-2TIMP-3RECKTGF-β1TGF-β2TGF-β3TβRITβRIIPAI-1GAPDHH-MBSHPRT
Genes (9): GAPDH, HPRT1, MMP14, MMP2, MMP9, RECK, SERPINE1, TIMP1, TIMP3
